Paper: PMC12594101 (part 1 of 3)
Source: Rummagene, which extracts columns of genes from supplementary tables. Genes are given as human symbols even where the study used another organism, and not in the table's order.

Column: NIHMS2120106-supplement-1.pdf-1-OTUD5
Genes (24): AMBRA1, ATRIP, ATXN7L3, CCNF, CNOT9, COPS8, CTR9, DDX3X, FZR1, GABPB1, HIRA, KCTD5, LEO1, NOAZFP, PAF1, PPP2R2A, RB1, SKIC8, SMG8, TADA1, TAF2, TAF6L, TSLIG1, YY1

Column: NIHMS2120106-supplement-1.pdf-1-SPEN
Genes (22): BTG2, CCAR1, CDK6, DAD1, EBF1, GLRX5, HEMK2, KCMF1, LRP10, METTL14, METTL3, NELFCD, NFKBIA, PPP1R8, PPP4C, RBM15, SLC25A1, SOD2, SPEN, SPI1, TIPARP, TSC2

Column: NIHMS2120106-supplement-1.pdf-1-OCAB
Genes (14): AKT2, CD79A, CD79B, CD81, ID3, IGH, LYN, MCL1, MEF2B, NCOA3, PARP1, RB1, SPIB, TCF3

Column: NIHMS2120106-supplement-1.pdf-1-CDK6
Genes (24): ATP6V1B2, CCNA2, CCND3, CIAO2B, CIAO3, DNA2, DNAJC9, FAAP100, GLRX5, HSCB, NFS1, POLD2, PPP1R7, PRPF8, RFC1, RPS8, RTEL1, SKP2, SOD2, TIMELESS, TIMM10, TIMM29, WDR77, ZNHIT2

Column: NIHMS2120106-supplement-1.pdf-32-HARS2_IARS
Genes (5): DTD2, FARSA, KARS1, YARS1, YARS2

Column: NIHMS2120106-supplement-1.pdf-33-Unnamed_0
Genes (21): AKT2, BACH2, BTK, CD27, CD81, CSK, ID3, IRF8, LYN, MSH2, MSH6, MYC, PARP1, PIK3AP1, RB1, REL, SPI1, SPIB, SYK, TCF3, TNIP1

Column: NIHMS2120106-supplement-1.pdf-33-Reporter_MFI
Genes (17): BACH2, BCL6, BTK, CD81, IKZF1, IRF8, MAP3K7, MCL1, MEF2B, MYC, NCOA3, PIK3AP1, PTPRC, RB1, REL, SPI1, TNIP1

Column: NIHMS2120106-supplement-1.pdf-34-TP53NCOA3_CD45_CD20
Genes (27): AKT2, BACH2, BCL11A, BCL6, BLK, BTG2, BTK, CD27, CD79A, CD79B, CD81, CSK, E2F2, IGK, MAP3K7, MCL1, MEF2B, MSH2, MSH6, MYC, PARP1, PAX5, POU2AF1, PTEN, RB1, SYK, TCF3

Column: NIHMS2120106-supplement-1.pdf-39-BUB1B
Genes (13): CCNA2, CCNB1, CCNB2, CCNF, CD320, CDC123, CDC20, CDC25C, CDK1, CDK2, CEBPB, CENPH, CHAF1A

Column: NIHMS2120106-supplement-1.pdf-39-FASN
Genes (13): FDFT1, FKBP11, FTSJ1, GINS1, GINS2, GINS3, GINS4, GMNN, GMPS, GNL2, GPRIN1, GPT2, HELLS

Column: NIHMS2120106-supplement-1.pdf-39-MKI67
Genes (13): MNAT1, MND1, MNX1, MORF4L2, MPHOSPH6, MSH2, MSH6, NCAPG, NDC80, NUF2, ORC6, PBK, PCNA

Column: NIHMS2120106-supplement-1.pdf-39-Unnamed_0
Genes (10): RAD18, RAD51, RAD51AP1, RAD54B, RFK, RRM1, RRM2, SCD, SHCBP1, SLBP

Column: NIHMS2120106-supplement-1.pdf-39-ANKRD13A
Genes (13): APOBR, ARHGAP4, ATP2A3, BACH2, BASP1, BCL2, BCL3, BMF, C12orf57, CCDC28A, CCDC69, CD19, CD22

Column: NIHMS2120106-supplement-1.pdf-39-GSN
Genes (12): HGSNAT, HIVEP3, HLA-DQB1, HMCES, HMGN1, IRF2BP1, IRF8, ISG20, ITIH4, ITPKB, LIMD2, LPIN1

Column: NIHMS2120106-supplement-1.pdf-39-S1PR2
Genes (12): SH3KBP1, SIDT2, SLC12A9, SLC41A1, SNX29, SORL1, STX7, SYK, SYS1, TMOD2, TNFRSF13C, TNFSF9

Column: NIHMS2120106-supplement-2.xlsx-Table_S9-Table_S9_List_of_differentially_expressed_genes_in_2_day_LY2090314_treated_SU-DHL-4_cells
Genes (396): AAK1, AAMDC, ABAT, ABCA2, ABRACL, ACBD7, ACE, ACY3, ADA2, ADAM28, ADAM9, ADAT3, ADGRG5, AFF1, AFMID, AHNAK2, AIM2, ANGPTL6, ANK1, ANKZF1, ANTXR2, APBB2, APOL6, APOLD1, ARHGAP21, ARHGEF17, ARHGEF28, ARHGEF37, ARMH1, ARPC5L, ATF4, ATF5, ATL1, ATP2A3, ATP2B4, BACH2, BBC3, BCL6, BFSP2, BIRC7, BMF, BNIP3L, BRWD1, C15orf62, C19orf38, C1orf53, C2orf81, CACNA2D4, CALCOCO1, CAMP, CAPN5, CARMIL3, CARS1, CCDC28A, CCDC78, CCDC9B, CCNG2, CD180, CD27, CD86, CDK18, CELSR2, CEP126, CFAP44, CHAC1, CHD2, CHMP1B, CHN2, CILK1, CLECL1, CLVS1, CNR1, COL9A3, COQ8A, CORO2A, COX16, CPLX3, CPNE5, CR2, CREB3L4, CREBRF, CRMP1, CSF2RB, CTNNA1, CTNNA3, CTSF, CTSO, CTTN, CYP4V2, CYS1, CYTH4, DAPL1, DCN, DDIT3, DDIT4, DERL3, DISP2, DLG2, DLX4, DNMT3A, DPEP2, DPF3, DPH1, DTX3L, DYNC2H1, DYRK1B, EAPP, EBI3, EHD3, EIF2AK2, ELL3, EML1, ENDOU, EPB41L4A, EVI2A, F8, FAM117B, FAM167A, FAM194C, FBXL16, FBXO25, FBXO32, FBXO8, FCGBP, FCRL3, FCRLB, FGD4, FGL2, FGR, FHOD3, FMO4, FNDC1, FOXN3, FOXO4, FRAT1, FRAT2, FRMPD3, FRY, GALNT6, GAS7, GCHFR, GFI1B, GLIPR1, GNA11, GNB3, GPER1, GPR137B, GPT2, GSDMD, H1-10, H2BC12, HBP1, HDAC5, HECW2, HES1, HES7, HMCES, HSF4, HYAL3, ICOSLG, IDUA, IFI44, IFI44L, IFIH1, IFIT1, IFIT2, IFIT3, IFRD1, IFT20, IFT70A, IL12RB1, IL4R, ILDR1, INCA1, ING4, INHBE, IRF9, ISG15, ITGA6, ITIH4, JCHAIN, KASH5, KCNA6, KCNH8, KCNN3, KLHL24, LDLRAD4, LENG9, LIMS2, LOXL2, LPP, LRG1, LRP1, LRRC25, LRRC32, LTBP3, LY86, LY9, LYRM9, LZTFL1, LZTS1, MAP2K6, MAP3K7CL, MAST4, MBNL2, MBTD1, MC1R, MEIS1, MGLL, MILR1, MIS18BP1, MPEG1, MPP2, MRO, MT2A, MTHFS, MTURN, MTUS2, MXD1, MXD4, MXRA8, MYBL1, MYBPHL, MYC, MYCL, MYL5, MYLK3, MYO7B, MZB1, NARF, NATD1, NAV1, NCALD, NCF1, NEIL1, NFATC4, NIBAN3, NKPD1, NLGN4X, NME2, NOL4, NR2C2AP, NRARP, NRXN2, NUDT7, NUGGC, OPRL1, OR13A1, PACSIN1, PARP9, PBXIP1, PCK2, PCMTD1, PCMTD2, PDCD4, PDE4D, PDZRN3, PECAM1, PGBD2, PHACTR1, PIK3CG, PIK3IP1, PINK1, PLCB3, PLEKHA2, PLEKHB1, PLSCR1, PMAIP1, PML, PNOC, PNPLA2, PNPLA7, PNRC1, POLD4, POU2F2, PRR22, PRR29, PRUNE2, PSAT1, PSMC3IP, PTAFR, PTGR3, PTGS1, PTPN18, PTPRU, PXDNL, PYCR1, RAB26, RAPGEF3, RASA3, RASGRF2, RASL11A, RGS13, RGS18, RGS3, RGS8, RHOBTB2, RIPK3, RIPOR1, RNF44, RPS6KA2, RRAGD, RRM2B, RTN2, RUFY3, S100A4, S1PR2, SAMD12, SATB2, SCN4A, SDK1, SEMA3G, SERPINA9, SESN2, SH2B3, SH3TC1, SIGIRR, SIX5, SLAMF6, SLC12A6, SLC15A2, SLC1A5, SLC25A21, SLC26A1, SLC35E2B, SLC44A5, SLC45A3, SLC4A8, SLC6A16, SLC7A11, SLC7A5, SLIT1, SMAD1, SNTB1, SPDYE3, ST8SIA4, STAT1, STOX1, STXBP6, SUSD3, SWT1, SYNE1, SYTL2, TACC1, TARS1, TCF7L2, TCP11L2, TEAD1, TESK2, TFEC, TG, THEMIS2, TJP2, TJP3, TMT1A, TNFRSF13C, TNFRSF17, TNFSF15, TP53INP1, TP63, TRANK1, TRAPPC6A, TRIB3, TRIM21, TRPC6, TSPAN9, TSPOAP1, TTC21A, TTC38, TUBB4A, TXNIP, UBALD1, UBALD2, UMODL1, VASN, VAT1L, VEGFA, VNN2, VPREB3, WDR45, WDR48, WNK2, XBP1, YPEL1, YPEL2, YPEL3, ZBTB4, ZBTB42, ZC3H12D, ZEB2, ZER1, ZNF185, ZNF740, ZNF831, ZNF860, ZPBP2

Column: NIHMS2120106-supplement-3.xlsx-Table_S10-Table_S10_List_of_differentially_expressed_genes_in_2_day_rapamycin_and_LY2090314_co-treated_SU-DHL-4_cells
Genes (729): ABCA2, ABHD4, ABRACL, ACAT2, ACBD7, ACE, ACVR1, ADGRG5, ADISSP, AEN, AFF1, AFF3, AGRN, AHCY, AICDA, ALCAM, ALDH1A3, ALDOC, AMDHD2, AMER1, ANKMY2, ANKRA2, ANKZF1, ANO6, AP1S2, AP4S1, APBB2, APEX1, APLP1, APOBR, APRT, ARHGAP21, ARHGAP33, ARHGEF17, ARID3A, ARPC4, ARX, ASPM, ATAD2, ATG2B, ATN1, ATOSA, ATP2A1, ATP5MC2, ATP5ME, ATP5MG, ATP5MJ, ATP8B3, ATXN1, B4GALNT1, BAX, BBC3, BBX, BCORL1, BIRC7, BNIP3L, BORCS7, BRD3, BRK1, BRME1, BRWD1, BTF3, BTNL9, C12orf57, C15orf62, C16orf86, C18orf54, C3orf62, C9orf72, CAB39L, CALCOCO1, CAMSAP2, CAPG, CAPN5, CCDC163, CCDC57, CCDC69, CCDC85B, CCDC9B, CCM2L, CCNG2, CCNO, CCPG1, CD180, CD48, CD79B, CDC25C, CDK18, CDK4, CDKN1B, CELF2, CELF6, CEMP1, CEND1, CENPC, CEP170, CEP70, CFAP251, CHAC1, CHI3L2, CHLSN, CILK1, CLK1, CMTM1, CNOT6L, CNR1, COMMD5, COMMD6, COMMD9, COPS9, COQ4, COQ8A, CORO2A, COX16, CPEB3, CPNE7, CR2, CREB3L4, CREBRF, CREM, CRTC3, CRYBG3, CSKMT, CTH, CTNNA1, CTSF, CTTN, CTXN1, CXCR5, CYB5D1, DCTPP1, DDX49, DEF8, DEGS1, DENND11, DEPDC1, DERL3, DIPK1B, DLX4, DMC1, DMD, DNAJB4, DNAJC15, DNASE1L1, DNASE1L2, DOCK11, DOCK7, DOCK9, DPCD, DPEP2, DPH5, DST, DTX1, DTX4, EBI3, ECSIT, EEA1, EEF1A1, EEF1B2, EEF1D, EEF1G, EEF2, EEIG2, EGR1, EIF2AK3, EIF2S3, EIF3F, EIF3G, EIF3L, EIF4B, EIF5AL1, ELF1, ELL, ELMO3, ELOVL6, EML1, EMP3, ENO3, EPB41L2, ERGIC3, ERP29, ESAM, ESPNL, ESRRA, ETS1, EVI2A, EVI2B, EXOSC4, FADS1, FAM117B, FAM13B, FAS, FAU, FBXL20, FBXO32, FBXO8, FCGBP, FCRL1, FCRL2, FCRL3, FCRL5, FDFT1, FES, FGD4, FGFR4, FHIP2A, FMN1, FNDC1, FNDC8, FOXJ2, FRAT1, FRY, FURIN, GAB2, GALNT3, GBE1, GET3, GFUS, GKAP1, GLCCI1, GLMP, GMFG, GNE, GNPTG, GON7, GPER1, GPX1, GSDME, GSTM4, GSTO2, H1-10, H2AX, HACE1, HAGH, HBP1, HDAC5, HECA, HERC3, HES7, HIC1, HIP1, HMCES, HMGCR, HMGCS1, HMGN2, HMGN5, HRAS, HSD17B10, HTR3A, ICAM5, ID2, IFFO2, IFT22, IGBP1, IGLL5, IKZF3, IL10RA, IL18BP, IL1RAP, IL21R, ILDR1, ILDR2, IMP3, INHBE, INSIG1, IQCK, IRAG2, IRAK1, IRF2BP1, ITGA6, ITSN2, JAK2, JAKMIP2, JARID2, JSRP1, KANK3, KCNH8, KCNK12, KIAA0586, KIF3C, KIF9, KLF10, KLF16, KLF6, KLF9, KLHL24, LACC1, LAMC1, LAMP3, LCOR, LMNTD2, LMTK3, LOXL2, LRG1, LRP1, LRRC25, LRRC32, LRRC56, LRRC61, LRRTM4, LSM7, LTBP3, LY86, LY9, LZTS1, LZTS3, MAGOH, MAGOHB, MAP2, MAP2K2, MAP3K6, MARCHF1, MARF1, MAST4, MBNL2, MC1R, MCRIP1, MCRIP2, MCTP2, MDP1, MED12L, MEIS1, METAP1D, MEX3D, MGST2, MILR1, MINDY2, MIS18BP1, MME, MNMIP1, MPEG1, MPP2, MRPL1, MRPL11, MRPL12, MRPL20, MRPL32, MRPL36, MRPL41, MRPL52, MRPL54, MRPS17, MRTO4, MSMO1, MST1, MTCL1, MTSS2, MTURN, MUC19, MXD1, MXRA8, MYLK3, MYO6, MYO7B, NAA10, NAGPA, NAT9, NATD1, NCBP2AS2, NDRG4, NDUFA11, NDUFA3, NDUFAF8, NDUFB2, NDUFB7, NDUFS6, NECTIN1, NEIL1, NEK7, NEO1, NEXN, NF1, NFATC4, NFIB, NFIC, NIFK, NINJ2, NIP7, NLE1, NLGN4X, NME2, NMT2, NOA1, NOB1, NOL4L, NOP16, NOP53, NOXO1, NPM3, NRBP2, NRP2, NRXN2, NSA2, NUDT16L1, NUGGC, ODC1, OPRL1, PABPC1, PABPC3, PACSIN1, PARVB, PATJ, PAX5, PBXIP1, PCMTD1, PCOLCE, PCSK4, PDCD4, PDE4D, PEPD, PFDN5, PGLS, PHACTR1, PHB2, PHF7, PHOSPHO2, PIGW, PIK3CG, PINK1, PIP5K1B, PLA2G6, PLCB3, PLD6, PLEKHA2, PLEKHH3, PLEKHJ1, PLEKHM3, PMM2, PMVK, PNO1, PNPLA2, PNPLA8, PNRC1, POLR1G, POLR2A, POLR2F, POLR2L, POLR2M, PPM1K, PPP1R3E, PPP4R4, PRDM11, PRELID1, PRICKLE1, PRKAR1B, PRR22, PRUNE2, PRX, PSMG4, PTMS, PTP4A3, PTPRCAP, PTPRU, PUS1, PXDNL, PXMP2, PYCR3, QRICH2, QTRT1, RAB26, RAB27A, RAB5IF, RACK1, RANBP1, RAPGEF2, RAPH1, RASA2, RASGEF1B, RB1CC1, RBM3, RBM38, RCOR2, RENBP, RGS13, RGS18, RGS8, RHOC, RHOH, RICTOR, RIPK3, RMI2, RNASEL, RNF24, ROMO1, RPIA, RPL10, RPL10A, RPL11, RPL12, RPL13, RPL13A, RPL15, RPL17, RPL18, RPL18A, RPL19, RPL22, RPL23, RPL23A, RPL24, RPL26, RPL27, RPL27A, RPL28, RPL29, RPL3, RPL30, RPL31, RPL32, RPL34, RPL35, RPL35A, RPL36, RPL37, RPL37A, RPL38, RPL39, RPL4, RPL41, RPL5, RPL7, RPL7A, RPL8, RPL9, RPLP0, RPLP1, RPLP2, RPS10, RPS11, RPS12, RPS13, RPS14, RPS15, RPS15A, RPS16, RPS19, RPS2, RPS20, RPS21, RPS23, RPS24, RPS25, RPS26, RPS27A, RPS28, RPS29, RPS3, RPS3A, RPS4X, RPS4Y1, RPS5, RPS6, RPS6KA5, RPS7, RPS8, RPS9, RPSA, RPSA2, RPUSD1, RPUSD4, RRP7A, RRP9, RRS1, S1PR2, SAMSN1, SAT1, SATB1, SCD, SCN4A, SEC61B, SELENOH, SELL, SEMA3G, SEPSECS, SERF2, SERINC4, SERPINA9, SESN3, SESTD1, SFXN3, SGK1, SH2B2, SIVA1, SIX5, SLC12A6, SLC15A2, SLC16A13, SLC19A1, SLC25A27, SLC30A4, SLC38A2, SLC4A8, SLC7A11, SLC7A2, SLCO3A1, SMARCD3, SMDT1, SMIM11, SMIM14, SMIM20, SNRPD2, SNTB1, SNX30, SORT1, SPAG1, SPDYE3, SPRED2, SPRED3, SPTBN1, SPTBN4, SRM, SRRM5, SSH3, SSR2, SSR4, ST6GAL1, ST8SIA4, STAT5A, STK3, STS, STX11, SUN2, SUOX, SURF2, SV2A, SWT1, SYTL3, TANC2, TCP11L2, TDRKH, TEAD1, TEC, TEF, TEX9, TFEC, TIMM10, TIMM13, TIMM8B, TJP3, TLR10, TMC6, TMEM106A, TMEM154, TMEM18, TMEM185B, TMEM222, TMEM250, TMTC2, TMX4, TNFSF13, TNNT3, TOMM22, TOMM40, TOMM7, TOP2B, TOX, TP53INP1, TP63, TPGS1, TPT1, TRAF1, TRAF4, TRAPPC2L, TRAPPC5, TRIM16, TRIM5, TRIP10, TRIR, TRMT1, TRMT61A, TRPV1, TSC22D3, TSHZ1, TSPAN13, TSPOAP1, TTC38, TTLL11, TTN, TTYH2, TUBB4A, TUSC2, UAP1L1, UBA52, UBALD1, UBALD2, UBASH3B, UBL5, UMODL1, UMPS, UQCC3, UQCR11, UQCRHL, UQCRQ, UROS, UTRN, VAMP1, VASN, VAV3, VPS26B, WDR77, XBP1, YPEL1, YPEL2, YPEL3, ZBTB4, ZDHHC11, ZFC3H1, ZFTA, ZNF124, ZNF134, ZNF16, ZNF296, ZNF416, ZNF425, ZNF428, ZNF485, ZNF517, ZNF544, ZNF547, ZNF551, ZNF556, ZNF581, ZNF583, ZNF593, ZNF608, ZNF681, ZNF780B, ZNHIT2, ZSWIM6

Column: NIHMS2120106-supplement-5.xlsx-Table_S1-Unnamed_2
Genes (43): AKT2, BACH2, BCL11A, BCL2, BCL6, BLK, BLNK, BTG2, BTK, CD27, CD79A, CD79B, CD81, CSK, E2F2, HDAC1, ID3, IKZF1, IRF8, LYN, MAP3K7, MCL1, MEF2B, MS4A1, MSH2, MSH6, MYC, NCOA3, PARP1, PAX5, PIK3AP1, PLCG2, POU2F2, PTEN, PTPRC, RB1, REL, SPI1, SPIB, SYK, TCF3, TNIP1, TP53

Column: NIHMS2120106-supplement-6.xlsx-Table_S2-Table_S2_sgRNA_coverage_and_cell_sorting_information_of_all_47_CRISPR_screens
Genes (47): AKT2, BACH2, BCL11A, BCL2, BCL2L1, BCL6, BLK, BLNK, BTG2, BTK, CD27, CD79A, CD79B, CD81, CSK, E2F2, HDAC1, ID3, IGH, IGK, IKZF1, IRF8, LYN, MAP3K7, MCL1, MEF2B, MS4A1, MSH2, MSH6, MYC, NCOA3, PARP1, PAX5, PIK3AP1, PLCG2, POU2AF1, POU2F2, PTEN, PTPRC, RB1, REL, SPI1, SPIB, SYK, TCF3, TNIP1, TP53

Column: NIHMS2120106-supplement-7.xlsx-Table_S3A-Table_S3A_List_of_activators_identified_across_47_CRISPR_screens_with_RRA_score_10_-3; NIHMS2120106-supplement-7.xlsx-Table_S3B-Table_S3B_List_of_repressors_identified_across_47_CRISPR_screens_with_RRA_score_10_-3
Genes (46): AKT2, BACH2, BCL11A, BCL2, BCL6, BLK, BLNK, BTG2, BTK, CD27, CD79A, CD79B, CD81, CSK, E2F2, HDAC1, ID3, IGH, IGK, IKZF1, IRF8, LYN, MAP3K7, MCL1, MEF2B, MS4A1, MSH2, MSH6, MYC, NCOA3, PARP1, PAX5, PIK3AP1, PLCG2, POU2AF1, POU2F2, PTEN, PTPRC, RB1, REL, SPI1, SPIB, SYK, TCF3, TNIP1, TP53

Column: NIHMS2120106-supplement-9.xlsx-Table_S5-Table_S5_List_of_differentially_expressed_genes_in_2_day_rapamycin_treated_SU-DHL-4_cells
Genes (2262): A4GALT, AAAS, AAK1, AARS1, AARS2, ABAT, ABCA1, ABCA2, ABCA6, ABCA7, ABCB10, ABCB4, ABCB6, ABCE1, ABCG1, ABHD17B, ABHD18, ABHD5, ABHD8, ABLIM1, ABR, ABRACL, ABRAXAS1, ACAA2, ACAT2, ACBD7, ACCS, ACD, ACE, ACLY, ACO1, ACOT7, ACSF3, ACSL1, ACSL3, ACSL4, ACTG1, ACY3, ACYP1, ACYP2, ADA2, ADAM28, ADAM8, ADAM9, ADAMTS13, ADARB1, ADCK1, ADGRG5, ADIPOR2, ADK, ADM5, ADPRM, AFF1, AFF2, AFF3, AFG2A, AFG3L2, AFMID, AHCYL1, AHNAK2, AHRR, AICDA, AIDA, AIG1, AIM2, AJM1, AK1, AKAP19, AKAP9, AKNA, ALAS1, ALDH1A3, ALDH2, ALDH3B1, ALDH9A1, ALDOA, ALDOC, ALG5, ALOX12B, ALOX5, ALPK1, ALYREF, AMDHD2, AMIGO3, AMMECR1, AMN1, AMZ1, ANAPC10, ANGPTL6, ANK1, ANKDD1A, ANKMY2, ANKRD13A, ANKRD23, ANKRD24, ANKRD30BL, ANKRD33B, ANLN, ANO6, ANP32E, ANXA7, AP1G2, AP1M1, AP3M2, AP4S1, AP5Z1, APBB1IP, APBB2, APC2, APEH, APEX2, APLP1, APOBR, APOL2, APOL6, APOO, APPL1, ARAP2, ARGLU1, ARHGAP11A, ARHGAP19, ARHGAP21, ARHGAP23, ARHGAP24, ARHGAP4, ARHGEF37, ARHGEF39, ARID2, ARL15, ARL3, ARL6IP5, ARL6IP6, ARLN, ARMH1, ARRDC4, ARSA, ARSB, ARSG, ASAP3, ASB13, ASF1B, ASH1L, ASIC3, ASL, ASNS, ASPM, ATAD2, ATAD3A, ATAD5, ATL3, ATM, ATOSA, ATP13A2, ATP1A1, ATP2A2, ATP2A3, ATP5MC3, ATP6V1B2, ATP8A1, ATRIP, AUNIP, AURKA, AURKB, AVIL, B3GNT9, B4GALNT1, B4GALT2, BABAM1, BACH2, BANF1, BARD1, BASP1, BBS1, BCAP29, BCAS3, BCDIN3D, BCL11A, BCL2, BCL2L11, BCL3, BCL6, BCL7A, BCOR, BCR, BFSP2, BICD2, BICRAL, BIRC5, BIRC7, BLCAP, BLK, BLNK, BLVRB, BMF, BMI1, BNIP3, BOD1L1, BOLA3, BORCS7, BPGM, BRCA1, BRCA2, BRIP1, BRIX1, BRK1, BRME1, BRSK1, BRWD1, BTBD10, BTG2, BTG3, BTK, BTN2A2, BTN3A2, BTNL9, BUB1, BUB1B, BUB3, BUD13, BUD23, BZW1, C10orf143, C12orf57, C15orf62, C16orf95, C17orf100, C17orf58, C18orf54, C19orf25, C19orf38, C19orf44, C19orf47, C1orf198, C1orf53, C2CD5, C2orf81, C3orf62, C4orf33, C5, C5orf34, C8orf58, C9orf40, CABP1, CACFD1, CACNA2D4, CACNB3, CACYBP, CALCOCO1, CALM1, CAMLG, CAMP, CAND1, CAPN14, CAPN5, CAPS, CARD11, CARS1, CASK, CASP6, CBX5, CCDC102A, CCDC112, CCDC117, CCDC122, CCDC134, CCDC146, CCDC15, CCDC159, CCDC163, CCDC167, CCDC24, CCDC28A, CCDC50, CCDC57, CCDC61, CCDC69, CCDC78, CCDC85A, CCDC88B, CCDC88C, CCDC9, CCDC9B, CCM2L, CCNA2, CCNB1, CCNB1IP1, CCNB2, CCND3, CCNE2, CCNF, CCNL1, CCNL2, CCSAP, CCSER2, CCT5, CCT7, CD180, CD19, CD1D, CD22, CD27, CD320, CD37, CD38, CD3E, CD40, CD48, CD52, CD53, CD68, CD72, CD74, CD79A, CD79B, CD82, CD86, CDC123, CDC20, CDC25A, CDC25C, CDC45, CDC6, CDC7, CDCA2, CDCA3, CDCA5, CDCA8, CDH24, CDK1, CDK16, CDK2, CDK8, CDKN1B, CDKN2A, CDKN2B, CDKN2C, CDKN3, CDT1, CDV3, CDYL, CEBPB, CELF6, CEND1, CENPA, CENPC, CENPE, CENPH, CENPI, CENPK, CENPM, CENPN, CENPO, CENPP, CENPU, CENPV, CENPW, CEP120, CEP126, CEP162, CEP55, CEP57L1, CEP72, CEP76, CEP78, CEP85L, CERKL, CES3, CFAP251, CFAP410, CFAP44, CFAP68, CGN, CHAC1, CHAC2, CHAF1A, CHAF1B, CHD2, CHD3, CHEK1, CHEK2, CHI3L2, CHID1, CHML, CHN2, CHPF2, CHPT1, CHRNA6, CHST2, CHTF18, CHURC1, CIAO2A, CIITA, CIMAP1B, CINP, CIP2A, CIT, CKAP2L, CKAP5, CKLF, CKS1B, CKS2, CLCF1, CLCN7, CLDN15, CLDN23, CLDND1, CLECL1, CLHC1, CLK1, CLK4, CLOCK, CLPB, CLSPN, CLSTN3, CLTCL1, CLVS1, CMC2, CMTM1, CNIH2, CNIH4, CNOT6L, CNOT9, CNR2, COL4A3, COL7A1, COL9A3, COLGALT1, COMMD6, COPS9, COQ2, COQ3, COQ8A, CORO1C, CORO7, COX16, COX7A2L, COXFA4L2, CPD, CPLX3, CPNE5, CPOX, CPT1B, CR2, CRACD, CREB3L4, CREBRF, CRMP1, CRTC1, CRTC3, CSAD, CSE1L, CSF2RB, CSKMT, CSNK2A2, CSRNP3, CSTF2, CTDSPL2, CTH, CTNNA3, CTNNAL1, CTPS1, CTR9, CTSF, CTSO, CTSS, CTSZ, CTTN, CTU2, CUTC, CUX1, CXCR5, CYB561A3, CYB561D1, CYB5B, CYB5D1, CYBB, CYBC1, CYCS, CYLD, CYP4V2, CYP51A1, CYS1, CYTH3, CYTH4, DAAM1, DACT3, DALRD3, DAPL1, DAPP1, DBF4, DCAF4, DCLRE1A, DCLRE1B, DCN, DCPS, DCUN1D2, DDB2, DDIT4, DDX17, DDX19B, DEF8, DEK, DELE1, DENND1A, DENND1C, DENND2D, DENND6A, DENND6B, DEPDC1, DEPDC1B, DERA, DERL3, DEXI, DGKE, DGKH, DHCR24, DHCR7, DHFR2, DHRS11, DHRS12, DHRS13, DHRS4L2, DIAPH3, DIP2B, DIP2C, DIPK1B, DLD, DLG2, DLGAP5, DLST, DMC1, DMPK, DMWD, DNA2, DNAH1, DNAJB4, DNAJB5, DNAJC10, DNAJC18, DNAJC4, DNAJC6, DNAJC9, DNASE1, DNASE1L2, DNMT3B, DOCK4, DOCK7, DOK3, DOLPP1, DONSON, DOP1B, DORIP1, DPCD, DPEP2, DPF1, DPY19L1, DPY30, DPYSL3, DRAM2, DSN1, DTD1, DTL, DTWD2, DTX1, DTX3, DTX3L, DTX4, DTYMK, DUSP28, DUT, DVL2, DYM, DYNC1LI1, DYNC2H1, DYNC2I1, DYNLT2B, DYRK1B, E2F1, E2F2, E2F5, E2F7, E2F8, EBI3, EBP, ECI1, ECI2, ECT2, EDARADD, EDEM1, EEA1, EEF1A1, EEF1AKMT2, EEF1AKMT3, EEF1B2, EEF1D, EEF1G, EEF2, EEIG1, EEIG2, EEPD1, EFHC1, EFTUD2, EGR1, EHD3, EID2, EIF2A, EIF2AK2, EIF2B3, EIF2S1, EIF2S3, EIF3D, EIF3E, EIF3F, EIF3H, EIF3L, EIF4A3, EIF4B, EIF5A2, ELAPOR2, ELL3, ELMO2, ELOA, ELOVL6, EME1, EME2, EML1, EML5, EML6, EMP3, ENDOU, ENG, ENO1, ENO2, ENOPH1, ENPP3, ENTPD5, ENTREP3, EPB41L2, EPB41L4A, EPB41L5, EPG5, EPHB4, EPS8L2, ERBB2, ERCC1, ERCC6L, ERG28, ERGIC3, ERLIN1, ERO1A, ERV3-1, ESAM, ESCO2, ESPL1, ESPNL, ESR2, ESYT1, ETFA, EVL, EXD3, EXO1, EXOSC8, EXOSC9, EXT1, EZH1, FAAP24, FADS1, FADS2, FADS3, FAF1, FAH, FAM111B, FAM13B, FAM161A, FAM162A, FAM167A, FAM174A, FAM186B, FAM194C, FAM219A, FAM43A, FANCB, FANCC, FANCD2, FANCE, FANCG, FANCI, FARSB, FAS, FASN, FASTKD1, FBXL8, FBXO10, FBXO22, FBXO25, FBXO32, FBXO36, FBXO43, FBXO44, FBXO5, FBXW8, FCGBP, FCHSD1, FCRL1, FCRL2, FCRL3, FCRL5, FCRLA, FCRLB, FDFT1, FDPS, FDXR, FECH, FEM1C, FEN1, FGD2, FGD3, FGD4, FGD6, FGF11, FGFR4, FGL2, FGR, FH, FHIT, FHOD3, FIGNL1, FKBP11, FKBP15, FKBP4, FKRP, FMO4, FN3KRP, FNDC1, FOCAD, FOXJ2, FOXM1, FOXN3, FOXO1, FOXO4, FPR1, FRAT1, FRAT2, FRMPD3, FSD2, FTSJ1, FXYD1, FZD5, G2E3, GAB2, GABPB1, GADD45B, GALE, GALNT6, GAN, GAPT, GAPVD1, GARIN1A, GAS7, GBE1, GCAT, GCHFR, GCLM, GDF11, GDPGP1, GEMIN2, GEMIN8, GFI1B, GFPT1, GGACT, GGH, GIGYF1, GINS1, GINS2, GINS3, GINS4, GJC1, GK5, GLIPR1, GLMN, GLMP, GLO1, GLRX, GLRX2, GMFG, GMNN, GMPS, GNB3, GNB5, GNE, GNL2, GNPDA1, GOLGA8A, GOLGA8B, GORASP1, GOT1, GPER1, GPI, GPKOW, GPN3, GPNMB, GPR137B, GPR15, GPR18, GPRIN1, GPSM2, GPT, GPT2, GRAMD1B, GRAMD4, GRAP, GRIN3B, GSDMB, GSDMD, GSDME, GSN, GSS, GSTO2, GTF2IRD2B, GTSE1, GUCA1B, H1-10, H2AX, H2AZ1, HABP4, HACE1, HASPIN, HAT1, HAUS1, HAUS5, HAUS6, HAUS7, HAUS8, HBS1L, HCST, HDAC5, HDAC7, HDAC9, HECW2, HELLS, HEMGN, HES1, HEXB, HEXD, HEY1, HGSNAT, HHAT, HHEX, HIP1R, HIVEP3, HJURP, HLA-DQA1, HLA-DQB1, HLTF, HMCES, HMGB1, HMGB2, HMGB3, HMGCR, HMGCS1, HMGN1, HMGN5, HMGXB4, HMMR, HNRNPA1, HNRNPA2B1, HOOK2, HOXA6, HOXB3, HPF1, HROB, HSD17B14, HSD17B7, HSF4, HSP90AA1, HSP90B1, HSPA4L, HSPA9, HSPD1, HSPE1, HTR3A, HUNK, ICAM5, ICOSLG, IDH1, IDH2, IDH3A, IDI1, IDUA, IER5, IFIT1, IFIT2, IFIT3, IFNAR1, IFNAR2, IFT140, IFT20, IFT22, IFT27, IGBP1, IGFLR1, IGLL5, IGSF9B, IKBKE, IKZF2, IKZF3, IKZF4, IL10RA, IL10RB, IL12RB1, IL17D, IL18BP, IL1RAP, IL21R, IL4R, IL6ST, IL7R, ILDR1, ILDR2, IMPA1, IMPA2, INCA1, INCENP, ING2, ING4, INHBE, INO80B, INSIG1, INTS3, INTS7, IPO9, IQCE, IQCK, IQSEC1, IRAG2, IRF2BP1, IRF8, ISG20, ISOC1, ISYNA1, ITGA4, ITGA6, ITGAD, ITGB2, ITGB3BP, ITIH4, ITM2B, ITPKB, ITPRIPL1, ITSN1, ITSN2, IVNS1ABP, IZUMO4, JADE3, JAKMIP1, JAML, JKAMP, JOSD2, JUND, KANK3, KAT6B, KATNIP, KCND1, KCNH8, KCNMB2, KCNN3, KCP, KCTD11, KCTD9, KDM6B, KHDC1, KIAA0753, KIAA0930, KIAA1143, KIF11, KIF14, KIF15, KIF18A, KIF18B, KIF20A, KIF20B, KIF22, KIF23, KIF2C, KIF3C, KIF4A, KIF4B, KIFC2, KIZ, KLF10, KLF13, KLF6, KLHL24, KLHL3, KLHL6, KLHL7, KLHL9, KLLN, KMO, KNSTRN, KNTC1, KPNA2, KRI1, KYNU, L2HGDH, L3HYPDH, L3MBTL1, LAMA5, LAMP3, LANCL1, LAPTM5, LCK, LDHA, LDLR, LDLRAD4, LDLRAP1, LENG8, LENG9, LETMD1, LGALS9, LGMN, LHFPL6, LHPP, LHX4, LIG1, LIG3, LILRB1, LIMD2, LIMS2, LIN54, LIN7C, LIN9, LIPE, LMAN1L, LMNA, LMNB1, LMO7, LONP1, LOXL2, LPGAT1, LPIN1, LPP, LRP1, LRP11, LRR1, LRRC25, LRRC27, LRRC32, LRRC37A3, LRRC4, LRRC40, LRRC56, LRRC59, LRRC61, LRRC8C, LRRCC1, LRRFIP1, LRRFIP2, LRRK1, LSM8, LSS, LTB4R, LTB4R2, LUC7L, LUC7L3, LY86, LY9, LYAR, LYRM1, LYRM9, LYSMD2, LZTFL1, LZTS1, LZTS3, MACO1, MAD2L1, MAD2L2, MAGOHB, MANBA, MANF, MAP2, MAP2K6, MAP3K20, MAP3K5, MAP3K6, MAP3K7CL, MAP4K1, MAP6D1, MAPK6, MAPK8IP2, MAPK8IP3, MAPK9, MARCHF2, MARCHF8, MARCKS, MARCKSL1, MARF1, MASTL, MBD4, MBNL3, MC1R, MCL1, MCM10, MCM2, MCM3, MCM4, MCM6, MCM7, MCM8, MCMBP, MCRIP1, MCTP1, MCTP2, MCUR1, MDH1, MDK, MED12L, MED27, MEF2B, MEGF11, MELK, MELTF, MEST, METAP1D, METTL17, METTL22, METTL25, METTL5, MEX3B, MFSD1, MGAT3, MGLL, MGST2, MIB2, MICAL1, MICAL3, MICU1, MINDY2, MIS18A, MKI67, MLLT11, MMAA, MMP25, MMS22L, MNAT1, MND1, MNS1, MNT, MNX1, MOB3A, MORC3, MORC4, MORF4L2, MPEG1, MPHOSPH6, MPHOSPH9, MPP1, MPP2, MPZL1, MREG, MRM1, MRNIP, MRO, MROH1, MROH6, MRPL13, MRPL19, MRPL2, MRPL22, MRPL39, MRPL47, MRPS22, MRPS28, MS4A1, MSH2, MSH6, MSMO1, MST1, MTA3, MTCL1, MTCP1, MTFR2, MTG1, MTHFD1, MTSS2, MTURN, MTUS2, MTX3, MUC19, MVK, MVP, MXD4, MXRA8, MYB, MYBL1, MYBPHL, MYC, MYH11, MYL5, MYL6B, MYLK3, MYO1D, MYO1E, MYO3B, MYO5A, MYO7B, MZF1, N4BP3, NAAA, NAE1, NANP, NAP1L1, NASP, NAT9, NATD1, NAV1, NBPF1, NBR1, NCALD, NCAPD3, NCAPG, NCAPG2, NCAPH, NCF1, NCKAP5L, NCKIPSD, NDC80, NDUFA9, NDUFAF5, NDUFAF8, NDUFS1, NDUFV2, NECTIN1, NEDD1, NEDD4, NEIL1, NEIL3, NEK2, NEK6, NEK8, NEO1, NET1, NEXN, NF2, NFATC4, NFE2L2, NFE2L3, NFIB, NFIL3, NFKBID, NGDN, NHLRC2, NIBAN3, NICN1, NINJ2, NINL, NIPA2, NIPSNAP2, NIT2, NKPD1, NLGN4X, NME2, NMT2, NNT, NOA1, NOB1, NOL4, NOP53, NOTCH2, NOXO1, NPAS1, NPDC1, NPLOC4, NPR2, NQO1, NR1D1, NR1D2, NR1H2, NR2C2AP, NR4A1, NRARP, NREP, NRG4, NRGN, NRXN2, NSA2, NSD2, NSDHL, NSMCE4A, NT5DC2, NTAN1, NTMT1, NUCB2, NUDT15, NUDT17, NUF2, NUGGC, NUP155, NUP160, NUP205, NUP35, NUP37, NUP54, NUP58, NUP85, NUSAP1, OCRL, ODC1, OFD1, OGT, OIP5, OPRL1, OR13A1, ORC1, ORC6, OSBPL11, OSBPL7, OSGEPL1, OSGIN2, OTULINL, PA2G4, PABPC1L, PAFAH1B3, PAK1, PALS1, PANK3, PAQR3, PAQR4, PAQR6, PARP10, PARP16, PARP2, PARP9, PARPBP, PATJ, PATZ1, PAX5, PAX8, PAXIP1, PBK, PBX3, PBXIP1, PCDH9, PCDHGA7, PCDHGB2, PCDHGC3, PCED1A, PCGF6, PCK2, PCLAF, PCMTD2, PCNA, PCNX2, PCYT2, PDCD10, PDE1B, PDE4D, PDHA1, PDHX, PDLIM2, PDZRN3, PECAM1, PEG10, PEX7, PFDN5, PFKFB2, PFKFB4, PFKP, PGAM1, PGAM2, PGAM4, PGAP3, PGGHG, PGK1, PGLS, PGM1, PGRMC1, PHF7, PHTF1, PHTF2, PI4K2B, PICK1, PIGG, PIGM, PIGU, PIGX, PIK3C3, PIK3CG, PIK3IP1, PIK3R3, PIP5K1B, PIP5K1C, PKHD1L1, PKIG, PKM, PKMYT1, PLA2G6, PLCB2, PLCD3, PLCL2, PLD4, PLEK, PLEKHA2, PLEKHB1, PLEKHF2, PLEKHH3, PLIN2, PLIN4, PLK1, PLK4, PLOD3, PLPP6, PLPPR2, PLS1, PLXNA3, PLXNB2, PMAIP1, PNKD, PNOC, PNP, PNPLA7, POFUT4, POGLUT1, POLA2, POLD1, POLD3, POLD4, POLE2, POLH, POLK, POLQ, POLR1D, POLR3G, POU2F2, PPM1D, PPM1L, PPP1R12C, PPP1R16A, PPP1R2, PPP1R2B, PPP1R37, PPP1R3E, PPP2R1B, PPP2R5D, PPP3R1, PPP4R4, PRC1, PRDM11, PRDX1, PRDX3, PRDX4, PRIM1, PRIM2, PRKCD, PRKCE, PRKCZ, PRKRA, PRPF40B, PRPS1, PRPS1L1, PRR11, PRR22, PRR29, PRR7, PRX, PRXL2B, PSAT1, PSD4, PSMA3, PSMA4, PSMA6, PSMB2, PSMB6, PSMC1, PSMC2, PSMC3, PSMC3IP, PSMC6, PSMD1, PSMD11, PSMD12, PSMD14, PSMD2, PSMD3, PSMD7, PSMG1, PSRC1, PSTPIP1, PTAFR, PTCD2, PTCH1, PTEN, PTGES3, PTGR2, PTGS1, PTK2B, PTMS, PTPN1, PTPN12, PTPN18, PTPN6, PTPRB, PTPRC, PTPRCAP, PTPRE, PTTG1, PTTG2, PUSL1, PXDNL, PYCR3, PYGB, QKI, QPRT, QRICH2, QSOX2, QTRT1, RAB23, RAB26, RAB29, RAB3A, RABEP2, RABL2A, RAC3, RACGAP1, RACK1, RAD1, RAD18, RAD21, RAD23A, RAD51, RAD51AP1, RAD51D, RAD54B, RAD54L, RALGPS2, RALY, RANBP9, RAP1GAP2, RAP1GDS1, RAPGEF3, RAPGEF5, RARS1, RASA2, RASGEF1B, RASGRF2, RASGRP2, RASGRP3, RASL10B, RASL11A, RASSF6, RBBP6, RBBP9, RBM28, RBM3, RBM4, RBM4B, RBM5, RBM6, RBMS1, RCBTB2, RCOR2, RDH11, RDH13, RDM1, RECQL5, REEP3, REEP4, RFC2, RFC3, RFC4, RFC5, RFK, RFTN1, RFX2, RGCC, RGL4, RGS10, RGS13, RGS14, RGS2, RGS3, RGS8, RHBDF2, RHBDL1, RHPN1, RIMKLA, RIMS2, RIMS3, RIN1, RINT1, RIPOR1, RLIG1, RMI1, RMP64, RNASEH1, RNASEH2A, RND1, RNF138, RNF24, RNF26, RNF44, RNFT2, RNPEP, RNPS1, RPA3, RPH3AL, RPL10, RPL10A, RPL11, RPL12, RPL13, RPL13A, RPL15, RPL17, RPL18A, RPL19, RPL22, RPL23, RPL23A, RPL26, RPL27A, RPL28, RPL29, RPL3, RPL30, RPL31, RPL32, RPL34, RPL35A, RPL36, RPL36A, RPL37, RPL37A, RPL38, RPL39, RPL4, RPL41, RPL5, RPL6, RPL7, RPL7A, RPL8, RPLP1, RPLP2, RPS11, RPS12, RPS13, RPS14, RPS15A, RPS16, RPS20, RPS21, RPS23, RPS24, RPS25, RPS29, RPS3, RPS3A, RPS4X, RPS4Y1, RPS5, RPS6, RPS6KA3, RPS7, RPS8, RPS9, RRAGD, RRM1, RRM2, RSPH4A, RSRP1, RTN4, RTN4IP1, RUBCNL, RUFY3, RUMY1, RUMY2, RUMY4, RUVBL2, RYK, S100A1, S100A4, S100PBP, S1PR2, SACS, SAE1, SAMD4A, SAMHD1, SAMSN1, SANBR, SAP25, SAP30, SAPCD2, SAR1B, SAT1, SBDS, SC5D, SCAMP5, SCCPDH, SCD, SCML2, SCN1B, SCN4A, SCNN1D, SDCBP, SDHA, SDHAF3, SDHAF4, SDK1, SEC13, SEC24A, SEC31B, SEL1L3, SELENOI, SELENOW, SELL, SEMA3G, SEMA4A, SERF2, SERINC4, SERPINA9, SERPINB9, SESN1, SESN3, SESTD1, SETD6, SF3B2, SFPQ, SFR1, SFXN1, SGO1, SGO2, SGSM2, SGTB, SH2B2, SH3BP2, SH3KBP1, SH3TC1, SH3YL1, SHCBP1, SHMT1, SHMT2, SHPK, SIAE, SIAH2, SIDT2, SIGLEC10, SIK1, SKA1, SKA3, SKIL, SKP2, SLAIN1, SLAMF6, SLBP, SLC12A9, SLC15A2, SLC16A6, SLC16A7, SLC17A5, SLC18A2, SLC19A2, SLC1A4, SLC1A5, SLC25A1, SLC25A13, SLC25A17, SLC25A27, SLC25A40, SLC25A45, SLC26A1, SLC2A11, SLC2A4RG, SLC35E2B, SLC36A4, SLC37A3, SLC37A4, SLC38A2, SLC38A5, SLC39A13, SLC41A1, SLC44A5, SLC45A3, SLC45A4, SLC4A8, SLC60A1, SLC68A1, SLC6A16, SLC71A1, SLC7A11, SLC7A2, SLC7A5, SLC7A7, SLC9A3, SLC9A5, SLF1, SLIT1, SLK, SLX4IP, SMAD1, SMAD3, SMC2, SMC6, SMCO4, SMDT1, SMIM13, SMIM14, SMIM20, SMIM30, SMIM45, SMNDC1, SNAPC4, SNN, SNRNP48, SNRPA, SNRPA1, SNRPB, SNRPG, SNTB1, SNTB2, SNX10, SNX17, SNX22, SNX29, SNX30, SOAT1, SOAT2, SOCS1, SOD2, SORBS2, SORL1, SORT1, SOX2, SP4, SPAG1, SPAG4, SPAG5, SPAG9, SPATA31H1, SPC24, SPC25, SPDL1, SPIB, SPICE1, SPMIP4, SPON2, SPPL2A, SPPL2B, SPRED2, SPRED3, SPSB1, SPSB3, SPTBN1, SQLE, SRI, SRRM5, SRSF4, SRSF5, SRSF6, SRSF8, SSBP3, SSH3, SSR2, SSRP1, ST3GAL1, ST6GALNAC6, ST8SIA4, STAG3, STAMBPL1, STARD9, STAT6, STAU1, STIL, STIP1, STK17A, STK26, STK3, STK36, STK38, STMN1, STRADB, STX1A, STX7, STXBP1, STXBP4, STXBP6, SUB1, SUCLA2, SUCLG2, SUGT1, SULT1A1, SULT1A2, SUMF1, SUPT3H, SUSD3, SUV39H1, SV2A, SYCE2, SYF2, SYK, SYNE1, SYS1, SYT12, SYTL1, SYTL2, SYVN1, SZT2, TACO1, TAF1D, TAF5, TAF6, TAGAP, TAGLN, TALDO1, TANC2, TANGO6, TAPBPL, TARS1, TASOR2, TATDN3, TBC1D10C, TBC1D13, TBC1D7, TBCC, TBCE, TBKBP1, TCF7L2, TCP11L2, TCTN1, TDG, TEAD1, TECPR2, TECR, TEDC1, TEDC2, TEKTIP1, TEPSIN, TESK2, TEX30, TEX9, TFDP2, TFEB, TFEC, TG, TGFBR2, THAP4, THBS3, THOC3, THTPA, TIAM1, TICRR, TIGD1, TIGD3, TIMELESS, TIMM21, TIMM22, TIMM50, TIPIN, TJP3, TK1, TLK1, TLR1, TLR10, TLR4, TLR9, TMC6, TMC8, TMED5, TMEM106A, TMEM106C, TMEM11, TMEM121B, TMEM135, TMEM147, TMEM150A, TMEM156, TMEM170B, TMEM18, TMEM198, TMEM229B, TMEM234, TMEM237, TMEM242, TMEM250, TMEM260, TMEM38B, TMEM41B, TMEM53, TMEM65, TMEM68, TMEM80, TMEM86B, TMOD2, TMOD3, TMPO, TMT1A, TNFRSF11A, TNFRSF13C, TNFSF15, TNFSF8, TNFSF9, TNNC1, TNNT3, TNRC6C, TNS3, TOB2, TOM1L2, TOMM40, TOMM7, TOP2A, TOR3A, TOR4A, TP53BP2, TP53I3, TP53INP1, TP53INP2, TP63, TPCN1, TPGS1, TPI1, TPK1, TPM4, TPP1, TPT1, TPX2, TRAF1, TRAF3IP2, TRAF5, TRAFD1, TRANK1, TRAP1, TRAPPC2, TRAPPC6A, TREX2, TRIB1, TRIB3, TRIM25, TRIM37, TRIM38, TRIM46, TRIM5, TRIM52, TRIM8, TRIP10, TRIP13, TRIP6, TRMT1, TRMT13, TROAP, TRPV1, TSC1, TSNARE1, TSNAXIP1, TSPAN18, TSPAN31, TSPOAP1, TST, TTC12, TTC14, TTC17, TTC21A, TTC33, TTC38, TTI2, TTK, TTLL11, TTLL3, TTYH2, TUBA1A, TUBA1B, TUBA1C, TUBA4A, TUBB4A, TUBB4B, TUBB6, TUBD1, TUBG1, TUBGCP3, TWF1, TWSG1, TXLNB, TXLNG, TXNIP, TYMP, TYMS, TYRO3, U2AF1L4, UBA2, UBALD1, UBASH3B, UBB, UBE2C, UBE2E2, UBE2E3, UBE2K, UBE2L6, UBE2NL, UBE2S, UBE2T, UBE2V2, UBFD1, UBXN1, UBXN11, UBXN6, UCHL5, UCK2, UCP2, UFC1, UGGT1, ULBP2, ULK4, UMODL1, UNC13D, UNC79, UNC93B1, UNG, UQCC2, UQCRB, UQCRC1, UROS, USE1, USF2, USP1, USP14, USP32, USP37, USP39, USP6NL, UTP14A, UTP4, UTRN, VAMP1, VASP, VAV1, VAV3, VBP1, VCP, VDAC1, VDAC3, VMAC, VNN2, VPREB3, VPS26A, VPS4A, VPS9D1, VRK1, VRK2, VWCE, WBP11, WDHD1, WDR11, WDR19, WDR4, WDR45, WDR5B, WDR62, WDR73, WDR76, WDR81, WDTC1, WNK2, WRAP53, WWC3, WWP1, XBP1, XKR9, XPOT, XPR1, XRCC2, XRCC5, XRCC6, YARS1, YBEY, YIF1B, YJEFN3, YPEL2, YPEL3, YPEL5, YWHAQ, YY2, ZBED11, ZBED6, ZBTB4, ZC3H12D, ZC3H8, ZC3HC1, ZCWPW1, ZDHHC11, ZDHHC13, ZDHHC20, ZEB2, ZFAND1, ZFAND4, ZFHX3, ZFP36, ZFP36L1, ZFP41, ZFP62, ZFP64, ZFP69B, ZFP91, ZFTA, ZGLP1, ZKSCAN1, ZMIZ1, ZMIZ2, ZNF134, ZNF16, ZNF185, ZNF251, ZNF276, ZNF277, ZNF280C, ZNF296, ZNF331, ZNF333, ZNF33B, ZNF367, ZNF37A, ZNF425, ZNF485, ZNF490, ZNF493, ZNF497, ZNF517, ZNF532, ZNF546, ZNF547, ZNF556, ZNF580, ZNF581, ZNF583, ZNF594, ZNF596, ZNF605, ZNF628, ZNF641, ZNF681, ZNF682, ZNF688, ZNF70, ZNF707, ZNF714, ZNF768, ZNF780A, ZNF780B, ZNF782, ZNF783, ZNF785, ZNF791, ZNF804A, ZNF814, ZNF827, ZNF83, ZNF831, ZNF860, ZNF862, ZNFX1, ZPBP2, ZSCAN5A, ZWINT, ZYG11B
